Paper: PMC8059806 (part 39 of 52)
Gene lists read by software from the paper's tables and supplementary files (Rummagene). Names were converted to human gene symbols, whatever the organism studied; row order is not kept.

Column: pone.0249406.s001.xlsx-2446-Unnamed_2
Genes (2292): AACS, AADAT, ABCA4, ABCC3, ABCC5, ABHD10, ABHD5, ABI3BP, ABRA, ACAP2, ACBD3, ACER3, ACOT13, ACP3, ACSL1, ACSM2A, ACTL6A, ACTRT3, ACVR2A, ACVRL1, ADAM23, ADAMTS1, ADAT1, ADCY6, ADCY7, ADCY8, ADCYAP1, ADGRD1, ADGRL2, ADGRL4, ADH4, ADH5, ADH6, ADIPOQ, ADK, ADRA1A, ADSS2, AEBP2, AFAP1L2, AFG1L, AFG2B, AFG3L2, AFM, AGK, AGO2, AGPAT1, AGPAT5, AGR3, AHCYL1, AHCYL2, AIFM1, AIG1, AK2, AK3, AK9, AKAP10, AKAP4, AKAP6, AKIRIN1, AKIRIN2, AKT1, ALDH1L2, ALG10, ALG11, ALG5, ALG6, ALG8, ALPL, ALS2, ALX1, AMD1, AMDHD1, AMN1, ANGPT2, ANGPTL1, ANGPTL2, ANGPTL4, ANK3, ANKIB1, ANKRD1, ANKRD13C, ANKRD17, ANKRD22, ANKRD40, ANKRD42, ANKRD46, ANKRD6, ANKS4B, ANO4, ANTXR2, ANXA13, ANXA4, AP1B1, AP1G1, APBB2, APC, APEX1, APH1A, APLF, APLP1, APOF, APOLD1, APOO, APP, APPL1, APPL2, AQP4, AQP5, AQP8, ARCN1, AREG, ARFGAP3, ARFGEF1, ARFIP1, ARG1, ARHGAP1, ARHGAP12, ARHGAP18, ARHGAP24, ARHGAP36, ARHGAP9, ARHGEF16, ARHGEF3, ARHGEF39, ARHGEF6, ARL3, ARL5A, ARL6, ARL6IP5, ARL6IP6, ARL8B, ARLN, ARMCX3, ARPC3, ARPC5, ARPC5L, ARPP19, ASB11, ASB13, ASB15, ASB16, ASB3, ASB5, ASB8, ASF1A, ASGR1, ASH1L, ASPA, ASPH, ASPHD2, ATAD1, ATAD5, ATAT1, ATF7, ATG4B, ATG4C, ATL1, ATN1, ATOSA, ATP1B4, ATP2A2, ATP2B3, ATP5MC3, ATP6AP1, ATP6V0E1, ATP6V1A, ATP6V1D, ATP6V1G1, ATP6V1G2, ATP8B1, ATR, AZIN1, B3GALNT2, B3GALT2, B3GLCT, B3GNT2, B4GALT4, B4GALT6, BABAM2, BAG2, BAIAP2, BAMBI, BANF2, BANK1, BARD1, BAZ2A, BBOF1, BBS7, BCAT1, BCL10, BCL2L14, BET1, BHMT, BICC1, BLCAP, BLOC1S6, BMP2, BMPER, BNIPL, BOD1L1, BOLA3, BOLL, BPI, BPNT2, BRAF, BRK1, BRMS1L, BSDC1, BTBD19, BTC, BTG1, BUB1, BUB1B, BUB3, BUD13, C17orf75, C1QBP, C1S, C3AR1, CA1, CA13, CA3, CA5B, CA9, CADPS2, CALB1, CALCR, CALCRL, CALHM4, CALU, CAMK1, CAMK2D, CAMK2N1, CAMTA1, CAND1, CAPN11, CAPZA1, CARD6, CASP3, CASP9, CAST, CAV1, CAVIN1, CAVIN2, CAVIN4, CBFB, CBLN2, CBR4, CBS, CBX6, CCDC102B, CCDC117, CCDC126, CCDC14, CCDC152, CCDC73, CCDC83, CCDC88C, CCDC90B, CCDC91, CCDC93, CCDC97, CCL8, CCN2, CCNB1IP1, CCNG2, CCNI, CCNT1, CCNT2, CCR5, CCSER1, CD109, CD1A, CD200, CD200R1, CD247, CD302, CD38, CD3E, CD46, CD47, CD53, CD55, CD58, CD69, CD8A, CD8B, CD99L2, CDC23, CDC27, CDC40, CDC42BPA, CDC42SE1, CDC42SE2, CDCA7, CDH11, CDH17, CDH2, CDKAL1, CDKN1B, CDKN2AIP, CDKN2B, CDS2, CDV3, CDYL, CELF1, CELF3, CEMIP2, CENPC, CENPE, CENPI, CENPK, CENPN, CENPW, CEP120, CEP20, CEP76, CEP97, CERS3, CERS5, CETN1, CFAP97, CFI, CFTR, CGGBP1, CGN, CHD1, CHD8, CHEK1, CHEK2, CHERP, CHIC2, CHID1, CHKA, CHMP3, CHMP4B, CHMP4C, CHMP5, CHN1, CHODL, CHORDC1, CHPT1, CHRAC1, CHRNA1, CHRNB1, CHST1, CHST11, CHST12, CHST2, CHST4, CHSY1, CHURC1, CIAPIN1, CILK1, CISD2, CISH, CITED2, CKAP2L, CLASP1, CLDN12, CLDN16, CLDN18, CLDN2, CLDND1, CLEC1A, CLEC4A, CLHC1, CLIC1, CLIC2, CLIP1, CLMP, CLN3, CLNS1A, CLTC, CLUL1, CLYBL, CMTM4, CMTM6, CMTM7, CMTM8, CNEP1R1, CNGA2, CNGA3, CNIH1, CNKSR3, CNOT2, CNOT7, CNOT9, CNRIP1, CNST, CNTN4, CNTNAP4, CNTNAP5, CNTROB, COA7, COBL, COG5, COL11A1, COL15A1, COL7A1, COL8A1, COMMD2, COMMD7, COMMD8, COPS4, COPS8, COPZ1, COQ10B, COQ8A, CORO1C, CORO2A, COTL1, COX11, COX19, COX7A2L, COXFA4, CPA3, CPEB3, CPEB4, CPLX3, CPM, CPNE8, CPOX, CPS1, CPSF2, CPT1A, CR2, CRCP, CREB3L4, CREBRF, CREBZF, CREG1, CRIPTO, CRISP3, CRISPLD1, CRISPLD2, CRLS1, CRPPA, CRTAM, CRYM, CRYZ, CSE1L, CSGALNACT1, CSMD3, CSN2, CSNK1G3, CSPG5, CSPP1, CSRP2, CSTF1, CSTF2, CSTF2T, CTCFL, CTNNB1, CTNS, CTTNBP2, CTXN3, CUL2, CWC15, CWF19L2, CX3CR1, CXADR, CXCL12, CXCL2, CXCL3, CXCL6, CXXC5, CYP19A1, CYP3A5, CYP4V2, CYP51A1, CYTH2, DAAM1, DAB2, DAGLB, DAP, DAPP1, DARS2, DAW1, DAZAP2, DBF4, DBNL, DBR1, DBT, DCK, DCLK1, DCP1A, DCPS, DCUN1D5, DDAH1, DDI1, DDO, DDX10, DDX21, DDX24, DDX5, DDX50, DDX55, DECR1, DEDD2, DEGS1, DEK, DENND4C, DEPTOR, DGAT2, DGKE, DHX29, DIMT1, DIRAS2, DIS3L, DIS3L2, DKK2, DKK3, DLG5, DLGAP5, DLL4, DLX5, DMAC2L, DMTF1, DNAAF10, DNAH11, DNAH12, DNAH5, DNAI3, DNAJB13, DNAJB9, DNAJC11, DNAJC12, DNAJC14, DNAJC16, DNAJC22, DNAJC27, DNM1L, DNMBP, DNMT1, DOC2A, DOCK10, DPH2, DPH3, DPH6, DPP8, DPY19L1, DPY30, DPYD, DPYS, DPYSL2, DR1, DRAM2, DSC1, DSC3, DSCC1, DSG1, DSP, DSTYK, DTNA, DUSP10, DUSP19, DUSP3, DXO, DYNC1I1, DYNC2I1, DYNLT3, DYSF, E2F6, EAPP, EBAG9, ECT2, EDEM1, EDEM2, EDN1, EEF1A1, EEF1AKMT3, EEF1E1, EEF2, EFCAB7, EFEMP1, EFHC1, EFHD1, EFNA2, EFR3A, EGR4, EIF2A, EIF2B1, EIF2B3, EIF3B, EIF4A2, EIF4EBP2, EIF4EBP3, EIF4G2, EIF5, EIF5A, EIF5B, ELAPOR1, ELAVL1, ELF1, ELK1, ELMOD1, ELMOD2, ELOVL5, ELP3, EMC8, EML5, EMX2, ENDOU, ENDOV, ENO2, ENOPH1, ENPP4, ENY2, EOGT, EPAS1, EPB41L2, EPB41L5, EPC2, EPHA2, EPHX4, EPM2A, EPS15, ERAP2, ERBB3, ERCC6L, ERCC6L2, ERGIC1, ERI1, ERLIN1, ERLIN2, ERO1B, ERP27, ERRFI1, ESAM, ESCO2, ESD, ESF1, ESM1, ESYT2, ETFA, ETFDH, ETFRF1, EXO5, EXOC5, EXOC6, EXOSC10, EXT2, EXTL2, EYA4, EZH1, F11R, F13A1, F2RL2, F8, F9, FAABTP, FABP5, FABP7, FAM117B, FAM120B, FAM124B, FAM13C, FAM151B, FAM162A, FAM162B, FAM167A, FAM168B, FAM177A1, FAM184B, FAM228B, FAM32A, FAM3C, FAM47E, FAM50A, FAN1, FANCE, FAR2, FAS, FASLG, FBH1, FBLN5, FBN1, FBXL14, FBXL16, FBXL17, FBXL3, FBXO22, FBXO36, FBXO38, FBXO47, FBXO7, FBXO9, FBXW11, FCHO2, FCRL1, FDX1, FEM1A, FEM1C, FERMT1, FEZF2, FGD1, FGD5, FGD6, FGF2, FGFR2, FGG, FGR, FH, FHIP2A, FHL1, FIBIN, FITM2, FKBP14, FKBP5, FMO2, FMO5, FMR1, FNDC3A, FNDC4, FOXI1, FOXN2, FPGT, FRMD4A, FRMD4B, FRMD6, FRZB, FSCN1, FSHB, FTO, FTSJ1, FUBP1, FYN, FYTTD1, FZD1, FZD3, G3BP2, GABARAPL2, GABPA, GABPB2, GABRA1, GABRA5, GABRB3, GAD1, GAD2, GADL1, GALK2, GALNT15, GALNT16, GALNT18, GALNT3, GANAB, GAP43, GAPVD1, GARNL3, GAS2, GASK1B, GBA2, GBE1, GCG, GCLM, GCNT1, GDA, GDI1, GEM, GEMIN5, GET1, GFRA3, GGCT, GGTA1, GHITM, GIMAP4, GIMAP7, GINS1, GIPC2, GJB1, GJB6, GLCE, GLDC, GLO1, GLRX, GLS, GLT8D1, GLT8D2, GLTP, GLYR1, GMFB, GNA11, GNAI1, GNAI3, GNAT2, GNB1, GNG10, GNG4, GNG7, GNPDA1, GNS, GOLGA1, GOLGA4, GOLGA7, GOLGA7B, GOLM2, GOLPH3L, GOLT1B, GORAB, GOSR2, GOT2, GPAM, GPBP1, GPHN, GPM6B, GPN1, GPN2, GPR183, GPR21, GPR85, GPRASP2, GPSM2, GPX5, GRB10, GRB14, GRHL1, GRIA2, GRK7, GRPEL2, GRSF1, GSDMA, GSDME, GSKIP, GSR, GTF2H1, GTF2IRD2, GTPBP1, GTPBP2, GUCY1A1, GUCY2C, GUCY2F, GULP1, GXYLT2, GYS1, GYS2, H1-3, H2AC25, H2AC6, H2AZ1, H2BC21, H3-3A, H3-5, HACD3, HACD4, HAL, HAO1, HAPLN1, HARBI1, HAS2, HAUS2, HAUS5, HBP1, HCFC2, HDAC1, HDDC3, HEATR1, HEBP2, HECTD3, HECW2, HELLS, HEPACAM, HERPUD2, HES6, HHIP, HIF3A, HILPDA, HINT3, HLCS, HLTF, HMG20A, HMGN1, HNF4G, HNRNPAB, HNRNPC, HNRNPD, HNRNPF, HNRNPLL, HNRNPR, HNRNPU, HNRNPUL1, HOGA1, HOMER1, HOOK3, HOXA10, HP1BP3, HPCAL4, HPDL, HRC, HSD11B2, HSD17B12, HSD17B13, HSD17B3, HSD17B6, HSD17B7, HSDL1, HSF2BP, HSP90AA1, HSP90B1, HSPA14, HSPA1L, HSPA4, HSPB6, HTR4, HUS1, HVCN1, HYKK, IDH1, IDH3A, IER3, IER3IP1, IFIT3, IFNG, IFRD1, IFT43, IFT57, IGF2BP3, IGFBP3, IGFBP4, IGSF21, IKZF2, IKZF5, IL1A, IL1RAP, IL27, IL33, IL36RN, IL4R, IMMP1L, IMMT, IMPA1, IMPACT, INA, ING2, INO80C, INPP4A, INTS11, INTS3, INTS4, INTS6, INTS7, INVS, IP6K1, IP6K2, IQCB1, IQCK, IQGAP1, IQUB, IRAG1, ISCU, ISM1, ITGA3, ITGB1, ITGB3BP, ITK, ITPA, ITPRID2, IZUMO3, JOSD1, JPH1, JPT1, JTB, JUN, KANSL2, KAT7, KATNA1, KBTBD2, KBTBD4, KCNA5, KCNC4, KCNE1, KCNE4, KCNJ10, KCNJ11, KCNJ16, KCNJ2, KCNMB4, KCTD20, KCTD4, KDELR3, KDM1B, KDM3A, KDM5B, KDM6A, KDR, KEAP1, KERA, KHDC4, KHDRBS2, KHDRBS3, KIAA0753, KIAA1143, KIAA1549, KIF11, KIF23, KIF3B, KIT, KLF10, KLF15, KLF7, KLHDC1, KLHL18, KLHL20, KLHL27, KLHL29, KLHL36, KLHL41, KLHL7, KMT2E, KNG1, KPNA1, KRCC1, KRR1, KRT10, KRT222, KRT23, KRT32, KRT34, KRT35, KRT6A, KRT78, KRTAP13-1, KRTAP4-7, KSR1, KYAT3, L2HGDH, LACC1, LAMA1, LAMA5, LAMP2, LAMTOR1, LANCL1, LAP3, LASP1, LAX1, LBH, LCORL, LCP2, LDAF1, LEPROT, LETMD1, LHCGR, LHFPL2, LHX5, LHX9, LIG4, LIN7C, LIPI, LIX1, LIX1L, LLPH, LMAN2, LMBRD2, LMO7, LPAR4, LPL, LPXN, LRATD2, LRP12, LRP2, LRR1, LRRC10, LRRC10B, LRRC39, LRRC42, LRRC57, LRRC71, LRRK2, LSM12, LSM14A, LTA4H, LUM, LURAP1L, LY6E, LY6G6F, LY75, LYG2, LYN, LYPD1, LYPLA1, LYPLAL1, LYSMD2, LYST, LYVE1, LYZL1, LZTS2, LZTS3, M6PR, MAB21L1, MAD2L1, MADD, MAGEF1, MAGI3, MAK, MAK16, MAL2, MALL, MANBA, MAP1LC3B, MAP2K1, MAP2K4, MAP3K15, MAP3K7, MAP6D1, MAPK8, MAPKBP1, MAPRE3, MARCHF3, MARF1, MARK1, MARK2, MARVELD3, MASP2, MAT2B, MAVS, MBD3L1, MBLAC2, MBNL2, MBP, MBTPS1, MC2R, MCAM, MCC, MCFD2, MCL1, MCM8, MDFIC, MDH2, MDM2, MEAK7, MED28, MEF2A, MEGF10, MEIS1, MEIS2, MEOX2, METAP1, METTL21A, MFAP1, MFAP3, MFAP4, MFSD1, MGAT1, MGST1, MIA3, MICALL1, MICU2, MID1, MID1IP1, MIEF1, MIER1, MIER2, MIGA2, MINDY1, MINDY2, MINDY3, MINDY4, MINPP1, MIPOL1, MIS12, MIS18A, MKNK1, MKRN1, MLLT11, MMACHC, MMADHC, MMD, MME, MMUT, MOB1A, MOCS2, MOCS3, MOK, MON1B, MORC3, MORF4L2, MOSPD1, MPHOSPH8, MPP7, MPPED2, MPV17L, MPZ, MPZL2, MPZL3, MRFAP1, MRM2, MRPL15, MRPL3, MRPL34, MRPL53, MRPL57, MRPS10, MRPS11, MRPS18B, MRS2, MRTFB, MSL3, MSMO1, MSN, MSTN, MTBP, MTDH, MTFR2, MTHFD2L, MTMR11, MTMR2, MTMR4, MTMR6, MTMR7, MTMR9, MUC15, MX2, MXD1, MXI1, MYB, MYBPC1, MYCBP2, MYF5, MYL1, MYL12B, MYL7, MYL9, MYLK, MYNN, MYO1D, MYO5A, N4BP2L1, NAA15, NAA38, NAA50, NAB1, NADSYN1, NAP1L1, NAPB, NAPG, NAT10, NBEA, NBEAL1, NCALD, NCAM2, NCBP1, NCEH1, NCKAP1, NCOA4, NCOA7, NDFIP2, NDN, NDRG1, NDST3, NDUFA5, NDUFC2, NECAP1, NECAP2, NEDD1, NEDD4, NEDD4L, NEDD9, NEIL3, NEK4, NEK6, NELL2, NEMP1, NET1, NEURL4, NEUROD6, NFATC1, NFE2L1, NFE2L3, NFIA, NFIB, NFKB1, NFKBID, NFKBIZ, NFYC, NHERF4, NHLRC2, NID1, NID2, NIP7, NIPSNAP2, NIPSNAP3A, NIT1, NKAPL, NKPD1, NKRF, NMB, NMBR, NMD3, NME1, NMI, NMT2, NOD2, NOL4, NOL8, NOLC1, NOP10, NPAT, NPEPPS, NPHP3, NPHP4, NPL, NPM1, NPNT, NPY1R, NR1H4, NR4A2, NRAS, NRIP3, NSA2, NSDHL, NSF, NSG2, NSUN3, NT5C2, NT5C3A, NTN4, NTPCR, NUBPL, NUDT12, NUDT13, NUDT15, NUDT4, NUDT5, NUDT7, NUDT9, NUFIP2, NUMBL, NUP133, NUP205, NUP43, NUP58, NUSAP1, NXF3, NXN, NXPE4, NXPH2, OAT, OAZ1, OBI1, OCA2, OCIAD2, OCRL, ODAM, OGDHL, OGN, OLFM1, OLFML1, OLFML3, OLR1, OMA1, OPALIN, OR12D2, ORC1, ORC2, OSBPL2, OSTF1, OSTM1, OSTN, OTUD4, OVOL1, OXR1, P2RY12, P2RY13, P4HA1, P4HB, PABIR1, PABPC5, PACRGL, PAH, PAK1, PAK6, PALS1, PANK3, PANK4, PAPOLA, PAQR3, PAQR8, PARD6G, PARG, PARN, PARP8, PASK, PATL2, PAWR, PAXIP1, PBLD, PBRM1, PBX4, PCBP1, PCDH18, PCDH8, PCDHA13, PCDHGA2, PCGF5, PCMTD1, PDC, PDCD4, PDCL2, PDCL3, PDE1A, PDE2A, PDE4B, PDE4DIP, PDE6D, PDGFRA, PDHA1, PDIA4, PDK3, PDK4, PDLIM5, PDXDC1, PDYN, PDZK1, PDZK1IP1, PEA15, PEX1, PEX19, PEX7, PGAP2, PGAP4, PGPEP1, PGRMC1, PGRMC2, PGS1, PHETA2, PHF12, PHF2, PHLDA2, PHTF1, PHTF2, PHYHIP, PI4K2B, PID1, PIGK, PIGM, PIGN, PIK3C2G, PIK3CG, PIK3R4, PILRA, PIM3, PIP4K2A, PIP4P1, PIPOX, PIR, PITPNA, PITX2, PKD2, PKIA, PKLR, PKNOX1, PKP2, PLA2G12A, PLA2G4D, PLA2R1, PLAAT1, PLAC8, PLCL2, PLCXD3, PLD5, PLEKHA5, PLEKHB2, PLEKHF2, PLEKHO2, PLOD2, PLP2, PLRG1, PLS3, PLSCR4, PLXDC2, PMP2, PNMA2, PNOC, PNP, PNRC2, POC1B, POGK, POGLUT1, POGZ, POLB, POLE3, POLK, POLR1C, POLR2D, POLR2K, POLR3A, POMP, PON2, PPARGC1A, PPAT, PPFIA4, PPHLN1, PPIL1, PPIL4, PPIP5K1, PPIP5K2, PPM1K, PPM1M, PPM1N, PPP1R14C, PPP1R16B, PPP1R1A, PPP1R3C, PPP2CB, PPP2R3A, PPP2R5A, PPP2R5C, PPP2R5D, PRELID2, PREPL, PRG4, PRICKLE1, PRIM2, PRKAA1, PRKACB, PRKCB, PRKCSH, PRND, PRNP, PRP4K, PRPF38A, PRPF39, PRR14, PRR15, PRSS23, PRSS35, PRUNE1, PRUNE2, PRXL2A, PSMA2, PSMA4, PSMA5, PSMC3IP, PSMD14, PSME4, PTBP1, PTDSS1, PTER, PTGDR, PTGER2, PTGER4, PTGS2, PTH, PTK2, PTN, PTP4A2, PTPRB, PTPRE, PTPRK, PTPRR, PTPRZ1, PTS, PTTG1IP, PUM1, PUS7, PWP2, PXMP4, PYY, QDPR, QTRT2, RAB12, RAB15, RAB18, RAB22A, RAB26, RAB29, RAB30, RAB33B, RAB35, RAB39B, RAB3GAP2, RAB3IP, RAB40B, RAB6A, RAB8B, RABEP1, RABGAP1L, RABL2B, RAD1, RAD17, RAD21, RAD23B, RAD51, RAD51AP2, RAD51D, RALGAPB, RAMAC, RANBP10, RANBP2, RAP2B, RAP2C, RAPGEF4, RASEF, RASGEF1A, RASGRP1, RASGRP3, RAVER2, RB1, RBBP4, RBBP5, RBL2, RBM11, RBM43, RBM7, RBPMS, RCAN3, RCBTB1, RCBTB2, RCN2, RCOR3, RCSD1, RDH12, RDX, REEP1, REEP3, RELCH, RFC3, RFC5, RFWD3, RFX7, RGS13, RGS16, RGS20, RGS5, RGS7BP, RHEB, RHOH, RHOJ, RHOQ, RHOT1, RHPN2, RICTOR, RIMS2, RIOK3, RIOX2, RLBP1, RMI2, RNASET2, RND3, RNF111, RNF114, RNF128, RNF13, RNF14, RNF149, RNF168, RNF19B, RNF2, RNF20, RNF220, RNF4, RNF5, RNF6, ROGDI, RP2, RPE65, RPL10, RPL26L1, RPL39, RPP14, RPRD1A, RPRD1B, RPS23, RPS6KA3, RPS6KA5, RPS6KC1, RRAD, RRAGB, RRAGC, RRP15, RRS1, RSAD2, RSL24D1, RSPO1, RSPRY1, RSRC1, RUBCNL, RUMY1, RUNDC3B, RWDD3, S1PR1, S1PR3, SACM1L, SAE1, SAMSN1, SAPCD1, SAR1B, SATB1, SBDS, SC5D, SCAND1, SCARA5, SCARB2, SCD, SCG2, SCG3, SCN4B, SCN8A, SCO1, SCP2, SCRG1, SCRN1, SDHAF1, SDHAF3, SDHC, SDR16C5, SDR39U1, SDR9C7, SEC16B, SEC22B, SEC23A, SEC24A, SEC63, SEH1L, SELENOK, SEMA6D, SENP2, SENP3, SENP5, SENP6, SENP7, SEPHS1, SEPTIN7, SERINC3, SERPINA5, SERPINB10, SERPINB4, SERPINB5, SERPINB6, SERPINB9, SERTAD4, SETD6, SETMAR, SEZ6, SF3A3, SF3B3, SFI1, SFRP1, SFRP2, SGK1, SGPP1, SH2D1A, SH2D4B, SH3BGRL, SHC1, SHCBP1, SHISA2, SHMT1, SHQ1, SIGLEC1, SIGMAR1, SINHCAF, SIRPA, SIRPB1, SIRT1, SIRT5, SIRT7, SIX1, SIX3, SIX6, SKA3, SKAP2, SLA, SLAIN1, SLC10A3, SLC11A1, SLC11A2, SLC12A5, SLC16A1, SLC16A3, SLC17A1, SLC17A3, SLC17A7, SLC19A3, SLC1A3, SLC1A4, SLC20A1, SLC20A2, SLC25A12, SLC25A24, SLC25A25, SLC25A26, SLC25A27, SLC25A31, SLC25A35, SLC25A44, SLC25A5, SLC25A51, SLC26A3, SLC27A6, SLC28A2, SLC28A3, SLC29A1, SLC2A3, SLC30A4, SLC33A1, SLC35A1, SLC35A2, SLC35A3, SLC35A5, SLC35E1, SLC35E3, SLC35F5, SLC37A2, SLC37A4, SLC38A12, SLC38A2, SLC39A13, SLC39A14, SLC39A3, SLC39A9, SLC3A1, SLC40A1, SLC46A1, SLC46A3, SLC48A1, SLC4A11, SLC4A7, SLC5A8, SLC68A1, SLC6A14, SLC6A15, SLC7A8, SLC7A9, SLC9A9, SLCO1A2, SLMAP, SLU7, SMAD1, SMAD4, SMAD5, SMAD9, SMAP2, SMARCA1, SMARCA2, SMARCAD1, SMC3, SMPD3, SMYD1, SMYD2, SNAI1, SNAP25, SNAPC1, SNAPIN, SNCA, SND1, SNF8, SNX10, SNX16, SNX18, SNX27, SNX3, SNX5, SNX7, SOCS2, SOCS4, SOCS5, SON, SORBS2, SORBS3, SORL1, SP1, SP140L, SP2, SP7, SPART, SPATA2, SPATA4, SPATS2, SPC25, SPCS1, SPG21, SPIC, SPIN1, SPN, SPOP, SPP1, SPRED1, SPRY2, SPRYD7, SPTA1, SPTBN1, SPTBN5, SPTLC1, SPTSSA, SQSTM1, SRFBP1, SRGN, SRP14, SRPRB, SRSF2, SRSF6, SRSF7, SS18, SS18L1, SSB, SSBP2, SSBP3, SSR1, SSRP1, ST13, ST14, ST3GAL6, ST7, ST8SIA6, STAB2, STAG2, STAMBP, STAP1, STAR, STARD13, STARD3NL, STARD7, STAT3, STATH, STIM1, STIMATE, STING1, STK26, STK3, STK32A, STK38L, STMN2, STMP1, STON1, STRN3, STXBP1, STXBP3, SUB1, SUCLA2, SUCLG2, SULT1E1, SULT2A1, SUPT16H, SUPT4H1, SUPT7L, SUPV3L1, SURF2, SV2B, SVIL, SWAP70, SYDE1, SYDE2, SYF2, SYNC, SYNPO2, SYPL1, SYT1, SYT13, SYT4, SYTL4, TACC2, TACR3, TADA3, TAF13, TAF8, TAGAP, TAX1BP1, TBC1D1, TBC1D19, TBC1D31, TBC1D4, TBCEL, TBK1, TBX19, TCAF1, TCEAL1, TCEANC2, TCF12, TCF3, TCHP, TCP11L2, TCTA, TCTN1, TDG, TDP2, TEC, TECRL, TERF2, TESK1, TEX30, TEX9, TFAP2A, TFAP2C, TFAP2D, TFE3, TFEC, TFF3, TGDS, TGFB3, THAP6, THBS1, THBS3, THOC7, THY1, TIA1, TIAM1, TICAM2, TIMM8A, TIPE1, TJP3, TK1, TLCD2, TLCD5, TLE3, TLK2, TLNRD1, TLR10, TLR2, TLR3, TM4SF4, TM6SF1, TM7SF3, TM9SF2, TM9SF3, TM9SF4, TMCO1, TMCO5A, TMEM106B, TMEM120B, TMEM128, TMEM141, TMEM14A, TMEM150A, TMEM163, TMEM168, TMEM17, TMEM170A, TMEM176A, TMEM178A, TMEM184C, TMEM185B, TMEM203, TMEM213, TMEM215, TMEM220, TMEM231, TMEM237, TMEM260, TMEM278, TMEM35A, TMEM38B, TMEM41A, TMEM41B, TMEM50B, TMEM63A, TMEM87A, TMOD1, TMPO, TMPRSS15, TMPRSS6, TMTC1, TMX1, TMX4, TNFAIP1, TNFAIP8, TNFSF18, TNKS2, TNS1, TNS4, TOB2, TOM1L1, TOMM20, TOMM22, TOPORS, TOR1AIP2, TOX4, TP53, TP53I3, TPD52L2, TPM4, TPR, TRAF5, TRAPPC3, TRAPPC6B, TRARG1, TRAT1, TRIB1, TRIB2, TRIM2, TRIM32, TRIM38, TRIM46, TRIM49, TRIM52, TRIM63, TRIP10, TRIT1, TRMT10A, TRMT1L, TRNT1, TRPS1, TSC22D2, TSHB, TSNAX, TSPAN12, TSPAN14, TSPYL1, TSPYL4, TSR2, TTC14, TTC21B, TTC4, TTI1, TTLL11, TTPAL, TUBA1C, TUBGCP4, TUBGCP5, TUFT1, TVP23B, TWIST2, TWSG1, TXNDC17, TXNDC9, TXNL1, TYK2, TYMS, TYR, UBA5, UBAC2, UBAP2L, UBD, UBE2D1, UBE2G1, UBE2H, UBE2I, UBE2J1, UBE2N, UBE2Q1, UBE2W, UBE2Z, UBE3A, UBE3C, UBL3, UBLCP1, UBQLN1, UBR3, UBR5, UBR7, UBXN2A, UBXN4, UBXN8, UCHL5, UCP1, UEVLD, UGT2A3, UGT3A1, UGT8, UNC13D, UNC45B, UNG, UPK1B, UQCRH, USH2A, USP10, USP18, USP22, USP27X, USP34, USP38, USP39, USP46, USP48, USP53, USP8, UTP15, UTP23, UTP6, VAPB, VAT1L, VAV3, VCAM1, VCF1, VCL, VDAC2, VEGFC, VEZF1, VIP, VLDLR, VMA21, VMP1, VOPP1, VPS26C, VPS36, VPS37A, VPS45, VPS4B, VPS72, VSIG1, VSTM1, VSTM2A, VSTM2L, VSX1, VTA1, VTCN1, VWC2, WASF2, WBP11, WDR18, WDR20, WDR3, WDR44, WDR45B, WDR48, WDR59, WDR75, WDR77, WDR89, WEE1, WHAMM, WIPF1, WIPF3, WNT16, WNT2, WRN, WRNIP1, WSB1, WSB2, WWC2, WWTR1, XIRP1, XPO1, XRCC2, XRN2, YBEY, YBX3, YEATS2, YES1, YIPF2, YIPF5, YIPF6, YPEL5, YTHDC1, YTHDF3, ZAP70, ZBTB1, ZBTB21, ZBTB43, ZBTB6, ZBTB9, ZC3H15, ZC4H2, ZCCHC3, ZDHHC17, ZDHHC21, ZDHHC5, ZDHHC9, ZFAND1, ZFAND4, ZFAND6, ZFP36, ZFP36L1, ZFX, ZFYVE16, ZHX1, ZKSCAN8, ZMAT2, ZMYM5, ZMYND11, ZMYND12, ZNF148, ZNF189, ZNF19, ZNF268, ZNF274, ZNF280B, ZNF3, ZNF346, ZNF382, ZNF383, ZNF419, ZNF423, ZNF438, ZNF45, ZNF483, ZNF513, ZNF555, ZNF583, ZNF592, ZNF644, ZNF655, ZNF667, ZNF677, ZNF706, ZNF750, ZNF75A, ZNF829, ZPBP2, ZRANB3, ZSCAN12, ZWINT

Column: pone.0249406.s001.xlsx-2448-5p-Unnamed_1
Genes (362): AARD, ABCD1, ABR, ACAD10, ACO1, ADGRF5, ADIPOR2, AGAP2, ANGPT2, ANGPTL2, ANKRD26, ANKRD55, ANTXR1, ANXA2, AP1G1, AP3B1, APLNR, AREL1, ARHGAP1, ARHGEF11, ARHGEF26, ARHGEF3, ARPC5, ASAP1, ASCL2, ATP1A2, AURKA, AZU1, B3GNT8, BCL2L1, BCL2L13, BCO1, BEND3, BLK, BNIP3L, BTG2, BTRC, C1QTNF1, CA13, CABIN1, CALCRL, CAMK2D, CAP1, CAST, CBFA2T2, CCDC106, CCDC92, CCN5, CDC42BPG, CDC6, CDHR1, CDPF1, CDYL, CEACAM19, CFAP20DC, CHD2, CHMP4B, CHST1, CINP, CIRBP, CLDN16, CLIC3, CLP1, CLTC, CMC1, CNOT9, COLQ, CORO6, CORO7, COXFA4, CRELD1, CRP, CSDC2, CSMD1, CUBN, CXCL12, DAP, DBX1, DCLRE1A, DDIT4L, DDN, DDX6, DEPDC5, DHCR7, DIABLO, DKK4, DMP1, DNAH11, DPP6, DPT, DR1, DTNA, DTYMK, DUSP18, EDEM1, EFNA1, EFNB2, ELF4, ELOA, ENPP1, ERAL1, ERCC6L2, ESPN, ETV1, FADS2, FAM117A, FAM167A, FAM193B, FARSB, FEM1A, FGD2, FGF9, FGFR1, FKRP, FOSB, FOXC2, FRMD4A, FRZB, GAD1, GALNT16, GATA2, GATD1, GDAP1, GDAP2, GFI1, GGA3, GHITM, GINS4, GIPC1, GIT2, GLE1, GLO1, GLUL, GNG7, GOLGA7, GOLGA7B, GPAM, GPC1, GPR37L1, GPR65, GPRC5C, GPT, GTPBP2, GUCY2F, GZF1, H1-4, HBQ1, HCFC2, HLCS, HMBOX1, HMOX2, HPCA, HR, HTR5A, HTT, IGF2, IL1A, INO80E, INSIG1, ITK, IVD, KCTD5, KIF15, KIF3C, KLC1, KLC2, KLF8, KPNA1, KREMEN2, KRT85, LAMP1, LAMTOR5, LARS2, LAT, LHFPL4, LIMS2, LMTK2, LRIF1, LRRC26, LRSAM1, LSP1, LY6H, LYRM4, LYSMD1, LYST, MAP2K5, MAPK10, MAT1A, MCC, MDGA1, MEAK7, METAP1, MICALL1, MOB3B, MRPS2, MRPS27, MSR1, MT1E, MTPAP, MYL6, MYO9B, NAP1L5, NAPA, NAT9, NCDN, NEFL, NFAM1, NFASC, NFE2L1, NKIRAS1, NKX2-3, NLGN3, NMNAT2, NMUR2, NR2C2, NRGN, NRSN2, NSMCE2, OAZ1, OGDH, OGFOD1, OPALIN, OXA1L, P2RX1, P2RY13, P3H1, PACSIN1, PALM2AKAP2, PAOX, PARP12, PATL1, PAX5, PCIF1, PDE4B, PGD, PI4KA, PIGR, PIK3IP1, PIK3R2, PLBD2, PMEPA1, PMF1, PNPLA2, POFUT3, POGZ, POLE3, POLR3A, PPFIA4, PPP2R5C, PRG3, PRKCG, PRKCSH, PROCR, PRPF4, PSAT1, PSME3IP1, PTTG1IP, QDPR, QSOX1, RAB11B, RAB30, RAB37, RAB3D, RAB7B, RABGAP1, RANBP3, RAPGEF1, RARG, RASSF5, RASSF7, RBFA, RFXANK, RMI2, RNF157, RNF166, RNF185, RNF44, RSL1D1, SARM1, SAYSD1, SCN1B, SELENOK, SEPTIN6, SERPINB4, SERPIND1, SFXN3, SIK2, SLC25A19, SLC27A1, SLC29A1, SLC2A10, SLC38A12, SLC5A6, SLC6A15, SLC9A1, SLC9A9, SMG7, SMUG1, SOX13, SPINT1, SPTBN4, SRD5A1, SREBF1, ST14, ST3GAL1, STMN3, STMN4, SUSD6, SYNDIG1, SYT13, TACR2, TADA3, TAGLN2, TALDO1, TAX1BP3, TBC1D14, TBC1D2, TBC1D5, TBX21, TCEANC2, TCP11, TEX261, THNSL2, TIMM22, TIPE1, TKFC, TM9SF3, TM9SF4, TMEM150A, TMEM158, TMEM161A, TMEM278, TMEM52, TP53, TRAFD1, TSPO, TTLL11, TUBAL3, TUBB4A, TXNRD3, UBE2V1, UGT3A1, USP12, USP20, USP30, VASP, VIPAS39, VPS26C, WDR4, WDR48, WDR81, YBX3, YEATS2, ZC3HAV1, ZDHHC3, ZDHHC8, ZNF362, ZNF385A, ZNF423, ZNF500, ZNF821, ZWILCH
